Source: Rummagene, which extracts columns of genes from supplementary tables. Genes are given as human symbols even where the study used another organism, and not in the table's order.

Genes (15): TRIM21, USP7, CYLD, TNFAIP3, TRAF6, USP8, USP4, USP9X, CBLB, RNF128, BAP1, TRAF3, MYSM1, MARCHF1, VHL
Column: fimmu-13-941962.nxml--Ubiquitinase
Caption: processes as well as the molecular mechanisms and cellular pathways that regulate thymocyte ubiquitination (**Table 1**)  List of E3 ligases and DUBs that modulate T cell developmentE3 ligasesItchMib1Fbxw7Fbxl1Fbxl12TRIM21GRAILVHLTRAF3TRAF6c-CblCbl-bMARCH1DUBsUSP4USP7USP8USP9XCYLDMYSM1A20BAP1

Paper: PMC9386135
